Source: Rummagene, which extracts columns of genes from supplementary tables. Genes are given as human symbols even where the study used another organism, and not in the table's order.

Genes (1087): CYTH3 DOCK11 ALDH2 TRABD CD86 EIF4A2 ATAD2 WDR33 DDB2 CLIC6 IVNS1ABP MBNL2 GLCCI1 ITGA4 GPR137B PLAC8 SNX8 GPRC5C H3C3 CBX6 ZNF689 PRKAB1 TLR1 HSDL2 PIK3CD XXYLT1 RBM45 SMARCA2 RPL3 MPST CLIP2 EPB41L5 DRC4 HAPSTR1 LRRC31 RPS2 SKAP1 RPL21 NPC1 ALKBH1 KIAA1549L RHBDD2 TNFRSF8 ADNP2 FXYD2 ANXA4 TMEM116 CLK4 H4C8 STK3 EXOC4 DBNDD1 SH3BP1 SRF SOCS4 TLR6 PLXNA1 PSTPIP2 FBXO30 COMMD1 TMEM8B TSPAN33 TENT5C TMEM268 PDE4D STEAP3 ISG15 RPL4 SMCO4 SEMA4B ZNF608 SIRPA RMC1 USP13 THOP1 RPL13 H3C8 SGK1 NBEAL2 TRAF3IP3 F13A1 RERE NFKBIA SNX11 TLR10 SLC44A1 ITPKA NEK6 H2BC5 ATL3 CXCL8 CHL1 H3C10 DOCK8 FHL2 CPA4 MAL ACP5 ANKFY1 CTSS MTAP PLD6 NIN GTF2B PET117 TRIP10 PLCL2 GRAMD1A SMAD9 PHB2 KDM2B H2AJ ANKRD22 CD53 POLR1E FAM89A TYW3 PLEKHG6 FAM135A PHF14 ATXN7L3B SNX4 IRF2BP2 RPS6KB2 SYVN1 DCP2 MBNL3 PPP3CC UNC119 PPIA TMEM237 MAPK13 OTP AHRR EMILIN2 AGFG2 ORMDL1 SLC23A2 LARP1B RBM15B ZBTB46 GRN TRAPPC4 ASTN2 METTL22 SLFN11 PRPF40B ZNF672 BCO1 IL23A PPP6R2 BLVRA L3HYPDH FADS2 CNIH1 POLR1G LRRC23 BCAT1 GGA2 LYLDT1 ZNF830 VASH2 CACNA1E CMTM3 XPO6 SLC35B3 MIS12 COX20 SLC15A3 FBXW4 UBE2G1 XRN1 C11orf96 CIAO1 HERC4 KRCC1 TRIM8 CD96 LSMEM1 ACOT7 CRYL1 DENND5B TRANK1 DYNLT1 ZNF609 CLYBL ZHX2 DHX32 LRRC47 PSME1 NUP133 RHBDD1 CD83 RUFY3 MTBP TBC1D24 CMPK2 TAX1BP1 CSTF3 MYO9A SPRY1 ARL8B TRAF1 RPS3 VCAM1 CCDC102A HSF5 MLX AEN THOC5 DAAM1 IRS1 NSMF KIAA0040 FZD1 H2BC11 ETV6 TPMT TENT5A HEY1 CYP27A1 CEP152 BCAS3 CD82 TESC KLF12 GOLPH3 NTPCR TUBD1 COL9A2 KRAS CEMIP2 GCSAM MTURN H2AC11 STAT3 ARHGEF6 ANP32A TGM5 STK38 ERO1B NEMP1 MTMR9 GAPT H1-2 TTC12 RPSA ALAS1 DEPP1 ELOVL6 FBXO11 IRAK3 ATG4C FAIM ZDHHC9 VPS4B CARM1 ZSWIM4 PCF11 BHLHE22 CHMP4B PLEK SIGLEC14 MEF2D SMUG1 RIMOC1 ATOSA PXT1 KLHL26 ALPK1 CD40 IFI44 CAMSAP1 TAPT1 TNFRSF21 ITM2A TUBB2A FAR2 FANCB AGFG1 SDC4 PLTP PGBD2 GNPDA2 UTRN STAT5A CYFIP1 TUBB2B UPB1 UQCR10 H3C4 NIBAN1 CSRNP1 STAT2 NINJ1 ALG13 SRPRB ST6GAL1 TNFRSF4 FBXO6 ARB2A ARHGAP22 ATF5 ABTB1 TAX1BP3 SATB1 ADGRG1 CDKN2C UBAC1 TM9SF1 IL32 SUCNR1 H2AC25 EIF4H ZBTB32 NDUFB4 KLHL22 CYTIP RAP1GDS1 CDC25B TREX2 TLCD5 ZBTB33 CCNDBP1 RAPGEF1 UBFD1 GPR174 SYNPO2L CA2 POLE4 ZNF649 WDR83 RAB4A KLHL24 CD74 ITM2B FAM174B PITPNC1 ABCG1 TM2D3 RYK SMAP2 OGDHL CCND1 FRAT2 MFHAS1 GRAMD1B HPSE PBX4 RPL34 MRPL57 HSPA8 FBXO3 FBXW7 PRRT3 GLS2 ERICH5 ZNF583 SV2B LRG1 ACKR3 NCF2 RPS6KA1 HERC6 SDSL BEND5 ZMYND11 WDR4 TBC1D4 CCL22 CDC42BPA EPS8 SOX18 ABHD6 YJU2 MAD1L1 MAN1C1 YPEL2 DNAJB5 F11R ZNF777 GPHN C1orf52 TMEM140 TMEM33 RSPH4A RNGTT S1PR4 CKB VAMP5 PRC1 TAB1 MNX1 TDP1 IGFLR1 FRYL SMO SH3GLB1 CD79A MCTP2 SLC39A11 CEBPD MIDN KLHL36 SERTAD2 EOLA2 PPP1R15A KLK1 DDX60L HOXB2 SPATA18 KIF20A BATF ICAM1 H4C5 VPS37C TTYH2 GM2A BAG3 ZNF823 TRIM23 PAG1 ST3GAL5 NFIL3 MED10 TTC9 CIITA ABHD3 CLEC16A BEND4 RNF220 SLC25A12 TMEM254 VAV2 TNFAIP3 CLBA1 WDR20 ACSS1 TSC1 PARD6G P4HTM MRPL33 SERPINB1 WAC PLA2G4C ATXN2L ABHD17B FUCA1 PIAS2 BCL2 NOP56 TMEM126B ABCA6 SNAPC4 ZNF451 PDHA1 SELL KBTBD2 RELCH ILDR1 AUNIP AKIP1 CEP131 ARHGAP44 NT5DC3 PWWP2B GPR34 PABIR1 RSRP1 PTAR1 SAR1B DUSP6 KTN1 CASP8 EEF1A2 GPC4 GCNT2 WDR70 ST6GALNAC6 TTC14 DHRS7 PTPRCAP GPR55 FKBP5 PDE9A EPHX2 AIRIM OSTM1 GAB2 CENPV RNF19A FAM168A SLC12A8 ATP2A3 SYTL3 IFNAR1 TNIP1 ERP29 ICA1 RSAD2 PRKCZ CSE1L PFKM IPCEF1 ZG16B IFFO2 NENF CDK13 DCUN1D4 GIN1 GNA15 RNFT2 NINJ2 PARP14 NOTCH1 ZC3H12C HAUS6 FOXO1 CD226 DNASE1L3 PHLDB3 MIPEP TNK2 HM13 GCNT3 RYBP ATP5F1A UMAD1 CCDC28B AEBP1 LAMP3 NEDD4L MAP3K1 CAMKMT SLC8A3 ZNF256 CARMIL1 GMDS SRSF6 LMO4 ST7 STX3 SIDT1 SCARB2 ZFP90 KHDC4 BMP6 CASZ1 NFKBIZ CLEC17A SLC6A4 ANKRD16 IL4R ETNK1 FAM50A SLC30A1 MTA3 SARNP LMNA MATK SCAF11 IL19 CCDC126 VAMP4 KMT5B MPI ST3GAL3 FCGRT SLC11A2 ZNF143 SHISA5 GMPR CCR3 SPCS3 EHD1 CDKN1B DUS4L OAS1 DENND1A TNFRSF1B ARID5B CACNB2 TCL1A TMEM70 GFI1 LRRC1 GALE RPL23 KLF2 RIMS3 TAOK2 TCEAL2 IDS REL SLC25A17 ARSD RIGI MGST1 NR3C1 GRM8 EPSTI1 ACBD6 CYB5R2 USP36 MEX3C GSDMB TRIM13 TEX30 SQSTM1 ADGRA2 HYCC2 CCL20 ELK1 POLR3C ST3GAL2 DOP1A PAIP2 TMEM39A OSCP1 AFAP1L2 TEX19 DACT1 RIMKLB TIAM2 TNFSF4 GPAT3 HDAC9 SH3BP2 NUMB GDF15 SAMD9 IL17RB HNRNPDL FNBP1 EYA3 GLO1 CCDC28A TNFSF9 ACSM3 RAB38 RCBTB2 PCBD1 HNRNPLL CPXM1 RHOV SAP30L C1orf167 EEF2K ZNF333 PHLDA3 B9D1 TUBB6 CCDC198 C17orf67 USP42 SERPINB10 NFE2L2 PEX16 SLC16A9 VWA1 RIOX1 PHKB CIBAR1 TRMT13 PLEKHG7 FAM78B TAF1A FAM241B PLAU DBT PPHLN1 RNF149 COPRS FURIN BAIAP2L1 RBP1 ARID4A RPL13A CRKL P2RX1 CASK ANKRD29 NDUFB2 GADD45A ZMAT3 HBD RPL27A RFX7 RGS10 EFR3A AKAP7 AK8 FAM120C C12orf75 BTG2 MID1IP1 SDE2 CRPPA CHI3L2 RHOU DOK4 TCF7 HES6 CR1 DEF8 PLOD2 DUSP2 H2AC6 SLC15A2 HK1 CSF1R ARIH2 RIDA TMTC4 EMD FLNB SMARCE1 CIRBP GPR84 MAMSTR NRGN SPECC1 MFAP3 FCRL5 CLK1 ZSCAN2 MCL1 PRIMPOL RETREG1 ABL1 PRKCB H2BC21 EHD4 SWAP70 EVI2B CD44 SUMF1 RAPGEF5 RFTN1 BID SKAP2 WRN LCE1B AUTS2 ARHGAP20 SAT1 PDGFA CLCF1 CAVIN3 H2BC9 MRFAP1L1 VNN2 FNBP4 BTN3A1 CCDC34 RRAD DDX17 GATM ENAM CREBRF AIM2 HBP1 IFI44L CHST12 STX18 STARD13 OAS2 KBTBD8 PFKFB3 SLC16A7 FAM133B TMEM79 DPYD CCNT1 HROB MGLL MYO6 MAN2A1 NT5E SLC7A5 TSPAN18 TSPAN9 LARGE1 ST3GAL1 ZSCAN16 RINL TLCD3A IDH3B YIPF4 TMOD1 S1PR1 CTTN GALNT11 BKGD MUC19 ISG20 IL1A CCR7 POMGNT1 LIN7A FEZ1 RB1 C19orf25 TXNRD1 TMEM18 GNAS FGD2 LY9 TOM1L2 PLPBP CHCHD6 PWWP2A SASH1 HEBP2 IL2RB DET1 RNF145 FSTL3 VEZF1 CETP CD38 KRT7 EBI3 GPT2 RXRA RPS8 ATP5MC1 UBE2L3 FXR1 TASL TYK2 RBBP9 MGMT CNN3 CR2 TRIM4 MTMR4 ZBP1 COA5 NME7 OTUD1 PITHD1 EGR1 GPATCH2L CHI3L1 H3-3B HELB NIP7 SEC62 IFITM2 KCNN4 TSC22D1 CD28 MYO10 NCK2 EEF1A1 MTFMT DEPDC7 GRPEL2 LAD1 KNTC1 PLIN2 N4BP2L1 ARFIP1 TCEAL4 RGS16 SKP1 PNKD BBS10 GNAL CPNE5 CSKMT PYCARD TIMD4 ST8SIA4 HACD1 SOAT1 R3HCC1 GNG8 CD79B CXCR5 ARK2C LMBRD1 BEGAIN BHLHE40 AKAP19 DIPK1A TNFAIP8 ACP3 TMEM164 ZNF594 ATP8A1 RASSF6 RAP1GAP LEAP2 IFT54 IFT43 BCAS4 SLC35A1 ERVK3-1 PLD3 PIGK LEPROTL1 UHRF2 SAMD9L ZBTB42 DCK IGSF3 GEM EIF4A1 F2R IL21R PEMT PARL SLC25A39 CABYR SOCS2 CELF2 SEMA4D DHRS3 SETDB2 TXNDC5 GCNT1 TOM1 SUGP2 LRRC8B ITPRID2 CHST4 HCLS1 ASPM RAB9B UTP14C HCST JUNB MPC2 NOP53 PRPF38B C22orf39 SYK TMEM67 CNOT6L PAPLN RPRD1A ATM DCAKD ZC3H10 MYB GMCL1 IFIT2 GLCE ARL1 PURA KLHL9 EIF5 MAGOHB H2AC21 TRIM68 DUSP1 ADA RCC1L METTL3 ADD3 EML3 LAMP2 ESYT2 CCDC50 PXDN PRKCH TNFAIP2 PANX2 USP46 IRF8 NSFL1C CD69 EVI2A FSCN1 SLC25A10 ANXA2 PPP1R21 CCDC106 CHD7 PTGES2 RHOC VIM MACO1 TRIM5 ADA2 PLSCR1 ZFTA RSBN1 MREG LPAR2 COL5A1 POLR2L ECHDC2 KRABD3 PICALM CTNNBIP1 KAZN MTTP FNTB PKIG DPCD GSK3B SHROOM3 ITPA RGS19 ATP5IF1 PLS3 CXCL16 GAK TIA1 IGFBPL1 GADD45B RNF216 FLVCR2 PACSIN2 IRF5 EDRF1 TST RUNX3 TRIM56 LRFN3 GLA EVI5L PAK1 FABP6 IRAG2 DDX28 SNRNP200 GAL3ST4 SYNE2 ZNF174 TMX4 ZSCAN9 ATF7IP2 TGFBR2 DIDO1 TAF1D ATF4 MSMO1 TPD52 CTSC CLEC2D BTN3A2 SLC3A2 RNF146 EEF2 PRP4K CCSER2 OR2B6 MTNAP1 MRPL44 ZDHHC14 POFUT1 WIPF1 TMEM217 HMGB3 PLAUR PGAP2 IL1B CYTH1 RIPPLY3 NOL11 CMAS IZUMO4 LPAR6 FOXO4 TENT4B ELK4 ACTN1 SELENOM RNF103 ACKR1 CNNM2 UBE2L6 PLEKHF1 TLCD1 RASSF4 H3C6 RPP40 RSU1 TERF2 BCKDHB IL2RA ITGAE GUCY1A1
Column: aging-09-2489-s001.xlsx-Supplementary_Table_5_Peters-Unnamed_2
Caption: 874 showed an increase in expression and 867 a decrease in expression (Figure 1a, **Supplementary Table 1**)

Paper: PMC5764388
